Gene lists read by software from the paper's tables and supplementary files (Rummagene). Names were converted to human gene symbols, whatever the organism studied; row order is not kept.

Genes (5): CCR8, CLEC4C, IL4I1, PLAC8, ZNF80
Column: ccid-17-2615.nxml-Table_1-Factors

Paper: PMC11586483
